Paper: PMC2516518
Source: Rummagene, which extracts columns of genes from supplementary tables. Genes are given as human symbols even where the study used another organism, and not in the table's order.

Column: 1471-2199-9-68-S4.xls-Sheet1-Unnamed_7
Caption: we identified 12 such loci, containing a total of 55 EagI sites (Additional file **4**)  Additional file 4EagI cuts not present in the OM Data. Statistical information about detecting hypermethylated regions in the human genome, via an optical map  Click here for file
Genes (7): DMRTA1 ROR2 PCSK5 TRPM3 PRXL2C GAS1 CDC14B
